Paper: PMC5406974
Source: Rummagene, which extracts columns of genes from supplementary tables. Genes are given as human symbols even where the study used another organism, and not in the table's order.

Column: 13287_2017_Article_554.nxml--Gene
Caption: of primers were designed using the NCBI BLAST tool (purchased from Sigma Aldrich; Table **1**)  Primer sequencesα-SMABMP-2CD31CD146GAPDHIL-1βIL-10MMP-9PPAR-γOPNOCNTNF-α
Genes (7): BGLAP, GAPDH, IL10, MCAM, MMP9, PECAM1, SPP1
